Paper: PMC11758409
Source: Rummagene, which extracts columns of genes from supplementary tables. Genes are given as human symbols even where the study used another organism, and not in the table's order.

Column: main.nxml-Table_1-Gene
Genes (6): ATOH8, CCDC33, CMPK1, EXOC4, FGFRL1, MAT2B

Column: main.nxml-Table_6-Gene
Genes (8): CHMP3, CMPK1, EVC, EXOC4, FBRSL1, GNAL, MAT2B, NLGN1
